Paper: PMC3614978
Source: Rummagene, which extracts columns of genes from supplementary tables. Genes are given as human symbols even where the study used another organism, and not in the table's order.

Column: pone.0058618.s006.docx-0-Unnamed_3
Caption: total of 125 SNPs from seven distinct regions showed evidence of association with P<10−4 (**Table S1**)  Top-ranked GWAS results in the Japanese GWAS dataset (P<1×10 −4 and imputation quality ≥0.8) with and withut adjustment for the number of APOE ε4 alleles. (DOCX)  Click here for additional data file
Genes (8): TOMM40, PALM2AKAP2, EFCAB14, NECTIN2, RIN3, APOE, SORL1, ATPAF1
